Paper: PMC7895412
Source: Rummagene, which extracts columns of genes from supplementary tables. Genes are given as human symbols even where the study used another organism, and not in the table's order.

Column: pcbi.1008681.s005.xlsx-all_ST_nw_med_gps_high-Kinase; pcbi.1008681.s005.xlsx-all_ST_nw_low_gps_high-Kinase
Caption: is highly dependent on stringency—the kinases that overlap change drastically across different stringency networks (**S2 Table**)  Ranks of kinases in between-algorithm comparisons.This Excel book contains an overview of the performance of each pairwise algorithm overlap, the optimum stringency selected, and the ranks of kinases mapping from one algorithm to another at those optimum stringencies.(XLSX)  Click here for additional data file
Genes (117): SGK1, CSNK1E, PRKD1, PDK1, MAPK9, HIPK2, ATR, PRKDC, CDK6, PAK2, CAMK2G, GRK1, DMPK, STK4, PRKACB, MAP2K3, RPS6KB2, EIF2AK2, PRKG2, GRK7, MAP2K2, CSNK1D, TGFBR2, AKT2, MAPK14, AURKA, CAMK2A, MAP2K6, NLK, PAK6, IKBKB, MAPK10, PRKCZ, GSK3A, RPS6KA3, PNCK, TLK2, NEK2, CILK1, MAPK3, CAMK2D, PRKCE, PAK5, PAK3, CDK5, CHUK, CDK1, MAPK12, PAK1, NEK11, CSNK1A1, ROCK2, GRK5, PRKCG, CLK2, GRK2, CDK2, STK11, MAPK8, GRK6, MAP2K4, STK3, PAK4, SGK3, ROCK1, CDK3, CSNK2A2, PRKD2, PRKCQ, MAPK1, BCKDK, CAMK1, PRKCB, CLK1, HIPK1, GSK3B, PRKG1, PRKAA2, MAPK7, TTK, GRK4, PRKCH, DAPK2, ATM, PRKCA, NEK1, PIM1, CAMK2B, CAMK4, MAPK13, STK25, CDC42BPA, STK24, PRKACA, MAP2K7, RPS6KA1, CSNK1G1, DAPK1, STK10, PRKCD, PIM2, PRKCI, GRK3, DAPK3, PRKD3, CSNK1G2, MAPK11, TLK1, PRKAA1, AKT3, RPS6KB1, CDK7, MAP2K1, AKT1, CSNK2A1, CDK4, PIM3

Column: pcbi.1008681.s005.xlsx-all_ST_nw_med_pp_high-Kinase
Genes (68): GSK3B, PAK2, CDK3, PRKAA2, PRKCA, MAP2K1, PRKACA, MAPK9, CAMK4, PRKCQ, CDK1, GSK3A, CDK6, PRKD2, TTK, AURKA, NEK2, PRKCD, SGK1, MAPK11, STK3, CDK2, PAK1, PRKAA1, CSNK2A2, IKBKB, ATR, CAMK2D, CSNK1E, AKT2, GRK2, RPS6KB1, PRKD1, CSNK1A1, PRKCI, CSNK1D, PRKCE, CDK4, STK4, CDK7, PRKCZ, MAPK1, DAPK3, CAMK1, PRKCB, PIM1, ROCK2, RPS6KA3, PRKG1, MAPK8, HIPK2, ROCK1, MAPK3, PRKDC, STK11, MAPK14, MAP2K4, CSNK2A1, CAMK2A, MAPK7, ATM, CDK5, RPS6KA1, MAP2K7, PRKCG, CHUK, AKT1, PRKCH

Column: pcbi.1008681.s005.xlsx-all_ST_pp_high_gps_low-Kinase; pcbi.1008681.s005.xlsx-all_ST_pp_low_gps_med-Kinase
Genes (87): STK3, MAPK7, CAMK4, CAMK2A, PRKCB, CSNK2A2, PRKD2, AKT2, STK4, TTK, MAPK3, MAPK9, MTOR, DYRK1A, MAP2K4, CDK6, RPS6KA1, MAPK1, GRK2, CDK7, DYRK2, NEK2, PRKG1, PRKCG, PRKAA2, MAP2K7, CSNK1D, MAPK14, CSNK1A1, MAPKAPK2, STK11, PRKAA1, PRKCZ, MAPK8, MAP3K5, CSNK1E, VRK1, HIPK2, MAP2K1, CDK4, PLK1, PRKCD, IKBKE, PRKACA, PKN1, GSK3B, RPS6KB1, AURKA, CDK5, RPS6KA5, PRKDC, AURKB, MAPK11, PAK1, CDK3, CDK9, CDK2, CHUK, PLK3, PDPK1, PAK2, PRKCQ, PIM1, CHEK1, PRKCI, PRKCE, ROCK1, DAPK3, GSK3A, ATM, ATR, RPS6KA3, PRKD1, PRKCA, CSNK2A1, MARK2, IKBKB, ROCK2, AKT1, CAMK2D, TBK1, SGK1, NEK6, CAMK1, CDK1, CHEK2, PRKCH

Column: pcbi.1008681.s005.xlsx-all_Y_nw_high_gps_med-Kinase
Genes (39): EPHA4, EPHA8, EPHA2, CSF1R, YES1, KDR, MET, BMX, FLT1, BLK, TEC, TYK2, MST1R, NTRK2, FYN, BTK, HCK, PDGFRB, ABL2, PTK6, FRK, PDGFRA, ERBB2, FGR, ABL1, IGF1R, INSR, EPHA3, SRC, LCK, ERBB4, TXK, KIT, EPHB1, NTRK1, EGFR, EPHB2, ITK, FLT3

Column: pcbi.1008681.s005.xlsx-all_Y_pp_low_gps_med-Kinase; pcbi.1008681.s005.xlsx-all_Y_pp_high_gps_low-Kinase
Genes (19): PTK2B, SRC, INSR, LYN, ABL2, SYK, PDGFRB, ABL1, FYN, JAK2, LCK, RET, PTK2, PTK6, ALK, EGFR, JAK3, HCK, BTK

Column: pcbi.1008681.s005.xlsx-all_Y_nw_low_pp_med-Kinase
Genes (11): FYN, ABL2, PTK6, PDGFRB, LCK, HCK, EGFR, ABL1, INSR, SRC, BTK
